Paper: PMC11917056
Source: Rummagene, which extracts columns of genes from supplementary tables. Genes are given as human symbols even where the study used another organism, and not in the table's order.

Column: 12903_2025_5721_MOESM1_ESM.docx-0-Genes
Genes (7): BMP6, COL1A1, DMP1, DSPP, GAPDH, RUNX2, SPP1
